Paper: PMC3267575
Gene lists read by software from the paper's tables and supplementary files (Rummagene). Names were converted to human gene symbols, whatever the organism studied; row order is not kept.

Column: v1.xml-Table_1-Gene
Genes (19): JAK3, RELN, HNRNPA1, FLT3, GATA2, EP300, SUZ12, ECT2L, PHF6, EED, HNRNPR, NRAS, BRAF, RUNX1, GATA3, IL7R, EZH2, JAK1, KRAS
